Paper: PMC7131892 (part 74 of 222)
Gene lists read by software from the paper's tables and supplementary files (Rummagene). Names were converted to human gene symbols, whatever the organism studied; row order is not kept.

Column: NIHMS1554664-supplement-Sup_DataSet_4.xlsx-GO_ADHD_FB-Unnamed_268
Genes (11): AGTR1, CIMAP1A, EML5, HDAC2, IFT140, PLCD3, SLCO5A1, SV2A, TRIM72, TRMT9B, TTPA

Column: NIHMS1554664-supplement-Sup_DataSet_4.xlsx-GO_ADHD_FB-Unnamed_269
Genes (11): ABRAXAS2, CCNF, CEP295NL, DNAJB13, HES5, IGSF22, POLG2, SLC37A4, STC1, TRPC1, TRPC6

Column: NIHMS1554664-supplement-Sup_DataSet_4.xlsx-GO_ADHD_FB-Unnamed_270
Genes (11): ATP13A2, GATC, HTR1D, NCOA6, PCARE, SLC37A4, SNCA, SPACA9, THBS1, TUBB4B, WNT4

Column: NIHMS1554664-supplement-Sup_DataSet_4.xlsx-GO_ADHD_FB-Unnamed_271
Genes (10): CALM3, CAMK2D, CATSPERE, CEP295, CFAP54, CLCA2, LDB1, LHX8, MYL11, RMDN3

Column: NIHMS1554664-supplement-Sup_DataSet_4.xlsx-GO_ADHD_FB-Unnamed_272
Genes (10): ANK2, CCR5, CEP57, DNHD1, HMGN2, KCNE1, PARVB, PLCE1, RBM15, SLC5A6

Column: NIHMS1554664-supplement-Sup_DataSet_4.xlsx-GO_ADHD_FB-Unnamed_273
Genes (10): ANXA7, BBS12, CCT2, IFT70B, INHBB, NAP1L4, PTH1R, SLC30A5, SLC3A1, SSTR2

Column: NIHMS1554664-supplement-Sup_DataSet_4.xlsx-GO_ADHD_FB-Unnamed_274
Genes (10): CLMP, FZD5, GPR6, GRIN2C, HMGN1, ITGAV, MAPK15, OXTR, PLA2G12B, WDR5B

Column: NIHMS1554664-supplement-Sup_DataSet_4.xlsx-GO_ADHD_FB-Unnamed_275
Genes (10): CFAP65, CHRM2, DYNC1H1, EOMES, GMNC, HCRT, PLK1, PRKG2, SLC39A4, SLC40A1

Column: NIHMS1554664-supplement-Sup_DataSet_4.xlsx-GO_ADHD_FB-Unnamed_276
Genes (10): F2R, FGF2, GNG3, LCN2, MACIR, MAP1A, MTTP, SKOR2, SRC, TIPARP

Column: NIHMS1554664-supplement-Sup_DataSet_4.xlsx-GO_ADHD_FB-Unnamed_277
Genes (10): HTT, MAPRE2, NEUROG1, RAP1GDS1, SLC39A12, SLCO1C1, TCF23, TPCN2, USH1G, ZGLP1

Column: NIHMS1554664-supplement-Sup_DataSet_4.xlsx-GO_ADHD_FB-Unnamed_278
Genes (10): CCDC172, ERCC6, GOLGA2, GSTO1, PDGFA, SELENON, SENP2, SLC38A4, SYNM, TRPC3

Column: NIHMS1554664-supplement-Sup_DataSet_4.xlsx-GO_ADHD_FB-Unnamed_279
Genes (10): ADM, CAV3, CPLANE1, CXCL9, KATNAL2, PITX2, RAD21L1, SLC30A7, SLC7A1, WBP2NL

Column: NIHMS1554664-supplement-Sup_DataSet_4.xlsx-GO_ADHD_FB-Unnamed_280
Genes (10): CENPS-CORT, DRD2, HMGB2, KCNB2, MAIP1, ODAD3, RP1L1, SLC38A6, SLC39A8, STIM1

Column: NIHMS1554664-supplement-Sup_DataSet_4.xlsx-GO_ADHD_FB-Unnamed_281
Genes (9): CD2AP, CDK10, GALR2, JPH2, NIPBL, PLCZ1, S100A9, SLC12A6, TUBA1A

Column: NIHMS1554664-supplement-Sup_DataSet_4.xlsx-GO_ADHD_FB-Unnamed_282
Genes (9): GJC1, ITPR1, PDE6G, PROK2, RHOBTB3, SFI1, SLC27A2, SLC39A5, TUBA1C

Column: NIHMS1554664-supplement-Sup_DataSet_4.xlsx-GO_ADHD_FB-Unnamed_283
Genes (9): CACNA1C, CCR1, LPAR1, MOSMO, NCKAP5L, NCOA2, SLC8A1, TLR3, TMBIM6

Column: NIHMS1554664-supplement-Sup_DataSet_4.xlsx-GO_ADHD_FB-Unnamed_284
Genes (9): ABAT, AKAP6, CSF2, DNAH14, F2RL2, HYLS1, KIFC2, LPAR6, NCOR1

Column: NIHMS1554664-supplement-Sup_DataSet_4.xlsx-GO_ADHD_FB-Unnamed_285
Genes (9): CDK2AP2, DRD3, GDF9, GRIK2, NKX2-5, PCTP, PTCH1, TCTN1, VPS33A

Column: NIHMS1554664-supplement-Sup_DataSet_4.xlsx-GO_ADHD_FB-Unnamed_286
Genes (9): CFAP73, CITED2, EDNRA, G6PC3, METTL21C, NEB, SLC30A8, TEKT1, TMEM231

Column: NIHMS1554664-supplement-Sup_DataSet_4.xlsx-GO_ADHD_FB-Unnamed_287
Genes (9): CTNNA3, GMNC, GPER1, HEY1, HID1, HYAL3, PRELID3A, RAB20, TMEM178A

Column: NIHMS1554664-supplement-Sup_DataSet_4.xlsx-GO_ADHD_FB-Unnamed_288
Genes (9): CEP43, GPR65, HOOK3, PDZD7, PTH, SCN5A, SHH, SLC13A5, TRPV6

Column: NIHMS1554664-supplement-Sup_DataSet_4.xlsx-GO_ADHD_FB-Unnamed_289
Genes (9): CTSB, GJA1, KIF5C, SLC16A3, SLC24A4, SMTN, STOML2, TMEM17, TRIM59

Column: NIHMS1554664-supplement-Sup_DataSet_4.xlsx-GO_ADHD_FB-Unnamed_290
Genes (9): ACTL7A, ADRA2C, DYNLRB2, EMP2, MICU2, NOS3, PML, SLC30A6, TTYH2

Column: NIHMS1554664-supplement-Sup_DataSet_4.xlsx-GO_ADHD_FB-Unnamed_291
Genes (9): CSNK1E, GRM1, KCNJ12, PDZD8, PRKACG, RHCG, SNTB2, TMEM216, TNFRSF11A

Column: NIHMS1554664-supplement-Sup_DataSet_4.xlsx-GO_ADHD_FB-Unnamed_292
Genes (9): BMP6, CACNA1A, GJB2, IFT140, NOL3, PLA2G6, ROR2, SLC39A13, TTLL3

Column: NIHMS1554664-supplement-Sup_DataSet_4.xlsx-GO_ADHD_FB-Unnamed_293
Genes (9): AKT1, AVPR1A, CDX2, DNAJB13, HAUS3, PDE4B, PDPK1, RGS14, SLC25A27

Column: NIHMS1554664-supplement-Sup_DataSet_4.xlsx-GO_ADHD_FB-Unnamed_294
Genes (9): AFG3L2, BEST4, CACNA2D1, DCXR, DRD1, PRDX3, PRKAR1B, RIC3, VSTM5

Column: NIHMS1554664-supplement-Sup_DataSet_4.xlsx-GO_ADHD_FB-Unnamed_295
Genes (9): BBIP1, CIBAR1, E2F7, FAM161A, MPC2, NPY2R, PRKCB, SLC39A6, THY1

Column: NIHMS1554664-supplement-Sup_DataSet_4.xlsx-GO_ADHD_FB-Unnamed_296
Genes (9): ADCYAP1, CERKL, GABARAP, GALR1, HTRA1, JPH3, PLEKHM1, SCN10A, XPR1

Column: NIHMS1554664-supplement-Sup_DataSet_4.xlsx-GO_ADHD_FB-Unnamed_297
Genes (9): ATP8B2, CFAP77, DCLK2, HSP90B1, MCIDAS, SMAD4, SPINT1, STAC3, UBASH3B

Column: NIHMS1554664-supplement-Sup_DataSet_4.xlsx-GO_ADHD_FB-Unnamed_298
Genes (9): CACNA1A, CCDC13, CFAP54, GRIA1, OSR1, PRKG1, SGPL1, SMAD3, ZNF804A

Column: NIHMS1554664-supplement-Sup_DataSet_4.xlsx-GO_ADHD_FB-Unnamed_299
Genes (9): ABCG8, CATSPER4, FRS2, SLC24A2, SOD1, STIM1, TRDN, TTLL6, TWF2

Column: NIHMS1554664-supplement-Sup_DataSet_4.xlsx-GO_ADHD_FB-Unnamed_300
Genes (8): CCDC182, JSRP1, KIF19, KIF5B, MCU, P2RX2, SFXN5, TRPM2

Column: NIHMS1554664-supplement-Sup_DataSet_4.xlsx-GO_ADHD_FB-Unnamed_301
Genes (9): APP, BRK1, CACNB3, CLCN1, KCNMA1, NKX3-1, PIK3R4, SLC20A1, TPPP

Column: NIHMS1554664-supplement-Sup_DataSet_4.xlsx-GO_ADHD_FB-Unnamed_302
Genes (8): CXCL13, GPR32, IFT70B, IGF2, MAP6, MYBPC1, SLC4A10, TMC8

Column: NIHMS1554664-supplement-Sup_DataSet_4.xlsx-GO_ADHD_FB-Unnamed_303
Genes (8): ABCA12, BDKRB2, DNAI2, NPTN, RRM1, RYR1, SYPL2, WDR5B

Column: NIHMS1554664-supplement-Sup_DataSet_4.xlsx-GO_ADHD_FB-Unnamed_304
Genes (8): ATP1B1, ATP2A1, GHRL, HDAC3, KLHL26, LETM1, MYO5A, OSBPL10

Column: NIHMS1554664-supplement-Sup_DataSet_4.xlsx-GO_ADHD_FB-Unnamed_305
Genes (8): ATG7, ATP2B2, GRM5, MYL6B, SLC25A38, SPINT2, TMCO1, TUBB8B

Column: NIHMS1554664-supplement-Sup_DataSet_4.xlsx-GO_ADHD_FB-Unnamed_306
Genes (8): CACNA1H, CTNNB1, CXCL10, MAP3K11, SLC22A14, SPPL3, TOPORS, XCL1

Column: NIHMS1554664-supplement-Sup_DataSet_4.xlsx-GO_ADHD_FB-Unnamed_307
Genes (8): ARL6IP5, CASQ1, CPLANE1, CXCL11, SAA1, SF1, SLC30A2, SULF2

Column: NIHMS1554664-supplement-Sup_DataSet_4.xlsx-GO_ADHD_FB-Unnamed_308
Genes (8): ABL2, CD52, CFAP43, DNAH12, RBPJ, SLC26A1, SV2A, TRPV1

Column: NIHMS1554664-supplement-Sup_DataSet_4.xlsx-GO_ADHD_FB-Unnamed_309
Genes (8): ATP10D, CHRNG, DRD5, ING2, KLC2, ODAD3, STC1, XPR1

Column: NIHMS1554664-supplement-Sup_DataSet_4.xlsx-GO_ADHD_FB-Unnamed_310
Genes (8): ADA, ATP13A2, CKAP5, FEM1B, HYLS1, P2RY1, S100A8, SLC10A4

Column: NIHMS1554664-supplement-Sup_DataSet_4.xlsx-GO_ADHD_FB-Unnamed_311
Genes (8): ABCA4, ADRA1B, ANXA6, ATP6V0D1, MAP2K1, SLC10A6, SNAPIN, TTLL11

Column: NIHMS1554664-supplement-Sup_DataSet_4.xlsx-GO_ADHD_FB-Unnamed_312
Genes (8): ARF1, BAIAP2, CALM3, DRC8, MYH6, ROR2, SLC30A1, SNCA

Column: NIHMS1554664-supplement-Sup_DataSet_4.xlsx-GO_ADHD_FB-Unnamed_313
Genes (8): CALM2, GLRA3, IFT54, KISS1, MB, PTK2, TMPRSS3, TUBB6

Column: NIHMS1554664-supplement-Sup_DataSet_4.xlsx-GO_ADHD_FB-Unnamed_314
Genes (8): CCR5, GABRA6, GPR17, MYL4, PLA2G1B, TCP11L1, TCTN1, ZFPM2

Column: NIHMS1554664-supplement-Sup_DataSet_4.xlsx-GO_ADHD_FB-Unnamed_315
Genes (8): ASPH, GABRB2, KRT8, PKHD1, PTH1R, RMDN1, SLC4A10, TMEM231

Column: NIHMS1554664-supplement-Sup_DataSet_4.xlsx-GO_ADHD_FB-Unnamed_316
Genes (8): CDK5R1, CYS1, FSHR, GLRA1, GRIN2C, S1PR1, TPM2, TRPM8

Column: NIHMS1554664-supplement-Sup_DataSet_4.xlsx-GO_ADHD_FB-Unnamed_317
Genes (8): AGTR1, ANO7, FPR2, HCRT, INSR, PLN, TSSK1B, TUBAL3

Column: NIHMS1554664-supplement-Sup_DataSet_4.xlsx-GO_ADHD_FB-Unnamed_318
Genes (8): AURKB, CFAP45, FPR1, GNG3, JUNB, NFKBIE, RYR2, TRPC1

Column: NIHMS1554664-supplement-Sup_DataSet_4.xlsx-GO_ADHD_FB-Unnamed_319
Genes (8): CALM1, CHD7, GABRR1, PRKCE, RCC2, SLC26A1, TPCN2, TRIM59

Column: NIHMS1554664-supplement-Sup_DataSet_4.xlsx-GO_ADHD_FB-Unnamed_320
Genes (8): CCDC66, KCNK3, KRT19, RCSD1, SELENON, SLC22A3, SNCA, TTLL3

Column: NIHMS1554664-supplement-Sup_DataSet_4.xlsx-GO_ADHD_FB-Unnamed_321
Genes (8): BBIP1, BCL2L1, CAMK2D, CHD7, MAP6D1, MTOR, SLC12A9, SLC30A7

Column: NIHMS1554664-supplement-Sup_DataSet_4.xlsx-GO_ADHD_FB-Unnamed_322
Genes (8): ANK2, BPTF, FIGN, FLVCR1, LPAR3, NOS1AP, SLC26A7, STARD10

Column: NIHMS1554664-supplement-Sup_DataSet_4.xlsx-GO_ADHD_FB-Unnamed_323
Genes (8): BCL2, CATSPERZ, CHUK, MAIP1, P2RY6, PLIN2, SKA2, SLC30A5

Column: NIHMS1554664-supplement-Sup_DataSet_4.xlsx-GO_ADHD_FB-Unnamed_324
Genes (8): BCL2, GPR6, GSTM2, MTA1, NTRK2, S100A9, SLC26A6, UTF1

Column: NIHMS1554664-supplement-Sup_DataSet_4.xlsx-GO_ADHD_FB-Unnamed_325
Genes (8): ATP1A1, C3AR1, LTB4R, PTEN, SLC25A25, SLC26A7, SLC8A1, STRC

Column: NIHMS1554664-supplement-Sup_DataSet_4.xlsx-GO_ADHD_FB-Unnamed_326
Genes (7): ATP6V0D2, CEP57L1, ID4, ITGA1, PRNP, PROK2, SLC5A12

Column: NIHMS1554664-supplement-Sup_DataSet_4.xlsx-GO_ADHD_FB-Unnamed_327
Genes (7): ADRA1D, CCR1, CEBPB, MYL5, RP1L1, SLC39A4, SLC43A1

Column: NIHMS1554664-supplement-Sup_DataSet_4.xlsx-GO_ADHD_FB-Unnamed_328
Genes (7): CALB2, CYP7B1, DRD2, F2RL2, LCN2, MYBPHL, TUBA8

Column: NIHMS1554664-supplement-Sup_DataSet_4.xlsx-GO_ADHD_FB-Unnamed_329
Genes (7): CCL11, DNAH2, GRIK2, HSBP1, RARG, SLC22A8, SLC39A12

Column: NIHMS1554664-supplement-Sup_DataSet_4.xlsx-GO_ADHD_FB-Unnamed_330
Genes (7): CCL19, GSTO1, KLHL41, KNTC1, SLC22A9, SLC30A8, SP3

Column: NIHMS1554664-supplement-Sup_DataSet_4.xlsx-GO_ADHD_FB-Unnamed_331
Genes (7): ADCY5, ADM, DCANP1, GPER1, SEPTIN9, SLC7A11, STOX2

Column: NIHMS1554664-supplement-Sup_DataSet_4.xlsx-GO_ADHD_FB-Unnamed_332
Genes (7): DRD2, FAM110C, LETM2, SAA1, SMARCC1, THRSP, TIFAB

Column: NIHMS1554664-supplement-Sup_DataSet_4.xlsx-GO_ADHD_FB-Unnamed_333
Genes (7): ANO4, DYNLT2, FXN, JPH2, MYH4, STAT5B, XCR1

Column: NIHMS1554664-supplement-Sup_DataSet_4.xlsx-GO_ADHD_FB-Unnamed_334
Genes (7): CCR9, DNAH14, DRD3, FXYD1, ITPR1, LEP, TRPV6

Column: NIHMS1554664-supplement-Sup_DataSet_4.xlsx-GO_ADHD_FB-Unnamed_335
Genes (6): ACSL1, CACNA1C, FZD4, HAP1, KIF18B, STOML2

Column: NIHMS1554664-supplement-Sup_DataSet_4.xlsx-GO_ADHD_FB-Unnamed_336
Genes (6): AKAP6, C1QTNF1, GPR149, KATNA1, MICU2, SLC25A4

Column: NIHMS1554664-supplement-Sup_DataSet_4.xlsx-GO_ADHD_FB-Unnamed_337
Genes (6): CHRNA9, DRD3, FBXW8, GABRA2, KIF24, PDZD8

Column: NIHMS1554664-supplement-Sup_DataSet_4.xlsx-GO_ADHD_FB-Unnamed_338
Genes (6): ATP2A2, EDNRA, FOSL1, GJA1, MAPT, SLC39A13

Column: NIHMS1554664-supplement-Sup_DataSet_4.xlsx-GO_ADHD_FB-Unnamed_339
Genes (6): AVPR1A, DDIT3, NUPR1, PLA2R1, SHTN1, TMEM178A

Column: NIHMS1554664-supplement-Sup_DataSet_4.xlsx-GO_ADHD_FB-Unnamed_340
Genes (6): ANKH, CHRNA7, DMRTA1, DYNC2H1, PTH, RIC3

Column: NIHMS1554664-supplement-Sup_DataSet_4.xlsx-GO_ADHD_FB-Unnamed_341
Genes (6): BOK, CALCB, GJA1, PITPNC1, PRKCB, TUBB4B

Column: NIHMS1554664-supplement-Sup_DataSet_4.xlsx-GO_ADHD_FB-Unnamed_342
Genes (6): BASP1, BNIP3, GALR1, KIF19, SLC16A1, SLC30A6

Column: NIHMS1554664-supplement-Sup_DataSet_4.xlsx-GO_ADHD_FB-Unnamed_343
Genes (6): DYNC1H1, GRM1, HSP90B1, IRX5, SLC35G1, SLC7A7

Column: NIHMS1554664-supplement-Sup_DataSet_4.xlsx-GO_ADHD_FB-Unnamed_344
Genes (6): BMP6, MYO5A, SLC26A2, SMAD3, TAC4, UMODL1

Column: NIHMS1554664-supplement-Sup_DataSet_4.xlsx-GO_ADHD_FB-Unnamed_345
Genes (6): BOK, CLDN17, DNAH10, GRB2, SLC25A27, STIM1

Column: NIHMS1554664-supplement-Sup_DataSet_4.xlsx-GO_ADHD_FB-Unnamed_346
Genes (6): CACNA2D1, GRIN1, JSRP1, MAP1LC3C, PSAPL1, SLC6A1

Column: NIHMS1554664-supplement-Sup_DataSet_4.xlsx-GO_ADHD_FB-Unnamed_347
Genes (6): CACNB3, CD19, CPT2, KIF13B, THY1, ZFP42

Column: NIHMS1554664-supplement-Sup_DataSet_4.xlsx-GO_ADHD_FB-Unnamed_348
Genes (6): DNM3, FTH1, GPR4, JPH3, PTPN11, SLC35B2

Column: NIHMS1554664-supplement-Sup_DataSet_4.xlsx-GO_ADHD_FB-Unnamed_349
Genes (6): GATA2, GPR35, SCARA5, SLC38A10, TUBA3C, UBASH3B

Column: NIHMS1554664-supplement-Sup_DataSet_4.xlsx-GO_ADHD_FB-Unnamed_350
Genes (5): ALOX15B, BDKRB2, GRIA1, GRINA, SLC34A2

Column: NIHMS1554664-supplement-Sup_DataSet_4.xlsx-GO_ADHD_FB-Unnamed_351
Genes (6): CALM1, HJV, NRIP1, SLC13A3, SLC26A2, TMTC2

Column: NIHMS1554664-supplement-Sup_DataSet_4.xlsx-GO_ADHD_FB-Unnamed_352
Genes (6): CALR, LETM1, PLA2G2F, SETD2, SLC24A2, TOGARAM1

Column: NIHMS1554664-supplement-Sup_DataSet_4.xlsx-GO_ADHD_FB-Unnamed_353
Genes (6): APOA2, GATA2, GRM5, MCU, PHLDA2, PRC1

Column: NIHMS1554664-supplement-Sup_DataSet_4.xlsx-GO_ADHD_FB-Unnamed_354
Genes (6): CCR8, DCTN1, IL13, KCNMA1, PLAG1, SV2A

Column: NIHMS1554664-supplement-Sup_DataSet_4.xlsx-GO_ADHD_FB-Unnamed_355
Genes (6): CXCL10, CXCL13, F2, MAP10, NEUROG1, STC1

Column: NIHMS1554664-supplement-Sup_DataSet_4.xlsx-GO_ADHD_FB-Unnamed_356
Genes (6): CLIC6, CXCL11, NOG, NPTN, TMEM64, TTLL13

Column: NIHMS1554664-supplement-Sup_DataSet_4.xlsx-GO_ADHD_FB-Unnamed_357
Genes (6): ASCL2, CD52, CYB5R1, GHRL, GPR157, TTLL3

Column: NIHMS1554664-supplement-Sup_DataSet_4.xlsx-GO_ADHD_FB-Unnamed_358
Genes (6): ACE, ATP2B2, CXCR2, DRD5, FOXL2, HAUS3

Column: NIHMS1554664-supplement-Sup_DataSet_4.xlsx-GO_ADHD_FB-Unnamed_359
Genes (6): ABCG1, CAPS2, EML6, P2RY1, SLC34A2, SLIT3

Column: NIHMS1554664-supplement-Sup_DataSet_4.xlsx-GO_ADHD_FB-Unnamed_360
Genes (6): ADRA1B, KIF4B, OXTR, SLC37A1, SOCS3, SPPL3

Column: NIHMS1554664-supplement-Sup_DataSet_4.xlsx-GO_ADHD_FB-Unnamed_361
Genes (6): HAUS5, IMMP2L, LCN1, OR56A1, SLC30A1, SLC30A2

Column: NIHMS1554664-supplement-Sup_DataSet_4.xlsx-GO_ADHD_FB-Unnamed_362
Genes (6): ANO10, CYP2A6, F2R, KISS1, SV2A, WT1

Column: NIHMS1554664-supplement-Sup_DataSet_4.xlsx-GO_ADHD_FB-Unnamed_363
Genes (5): CCL13, PLA2G1B, RACGAP1, ROBO2, STC1

Column: NIHMS1554664-supplement-Sup_DataSet_4.xlsx-GO_ADHD_FB-Unnamed_364
Genes (6): ATP13A2, MC2R, PKHD1, SLC1A7, TUBB3, UTS2R

Column: NIHMS1554664-supplement-Sup_DataSet_4.xlsx-GO_ADHD_FB-Unnamed_365
Genes (6): ATP6V0D1, BSND, CFAP206, NR2F2, OR5T1, S1PR1

Column: NIHMS1554664-supplement-Sup_DataSet_4.xlsx-GO_ADHD_FB-Unnamed_366
Genes (5): CALM3, CAV3, FPR2, SLC16A14, ZFP36L1

Column: NIHMS1554664-supplement-Sup_DataSet_4.xlsx-GO_ADHD_FB-Unnamed_367
Genes (5): FPR1, GABRG1, PTCH1, RXFP3, TMPRSS3

Column: NIHMS1554664-supplement-Sup_DataSet_4.xlsx-GO_ADHD_FB-Unnamed_368
Genes (5): CCR5, GABRB1, GALR2, KLHL32, PRKCE

Column: NIHMS1554664-supplement-Sup_DataSet_4.xlsx-GO_ADHD_FB-Unnamed_369
Genes (5): KCNK3, LCK, PTH1R, RXRA, SLC22A15

Column: NIHMS1554664-supplement-Sup_DataSet_4.xlsx-GO_ADHD_FB-Unnamed_370
Genes (5): ADORA1, CHD7, GRIN2C, HYAL3, SLC8A1

Column: NIHMS1554664-supplement-Sup_DataSet_4.xlsx-GO_ADHD_FB-Unnamed_371
Genes (5): HCRT, LPAR3, PLCD1, SLC2A2, SMDT1

Column: NIHMS1554664-supplement-Sup_DataSet_4.xlsx-GO_ADHD_FB-Unnamed_372
Genes (5): EPOR, FABP1, GNG3, OR56A4, P2RY6

Column: NIHMS1554664-supplement-Sup_DataSet_4.xlsx-GO_ADHD_FB-Unnamed_373
Genes (5): BCL2, GRIN2A, SLC6A20, TLR5, TPCN2

Column: NIHMS1554664-supplement-Sup_DataSet_4.xlsx-GO_ADHD_FB-Unnamed_374
Genes (5): C3AR1, CCR3, FANCA, PRKCD, SELENON

Column: NIHMS1554664-supplement-Sup_DataSet_4.xlsx-GO_ADHD_FB-Unnamed_375
Genes (5): CCR4, PRND, SLC30A7, SLC51A, WNT7B

Column: NIHMS1554664-supplement-Sup_DataSet_4.xlsx-GO_ADHD_FB-Unnamed_376
Genes (5): GRM2, PRKD1, PRNP, SLC9C2, ZP3

Column: NIHMS1554664-supplement-Sup_DataSet_4.xlsx-GO_ADHD_FB-Unnamed_377
Genes (5): ADRA1D, FLVCR1, NPY5R, PLA2G6, SERPINA5

Column: NIHMS1554664-supplement-Sup_DataSet_4.xlsx-GO_ADHD_FB-Unnamed_378
Genes (5): CALB2, CCR10, GJB3, MAIP1, SERINC5

Column: NIHMS1554664-supplement-Sup_DataSet_4.xlsx-GO_ADHD_FB-Unnamed_379
Genes (5): CCL11, DHRS7C, GJB5, S100A9, SLC6A18

Column: NIHMS1554664-supplement-Sup_DataSet_4.xlsx-GO_ADHD_FB-Unnamed_380
Genes (5): ATP1A1, CCL19, DRD1, SLC35A1, SYCP2

Column: NIHMS1554664-supplement-Sup_DataSet_4.xlsx-GO_ADHD_FB-Unnamed_381
Genes (5): ADA, ADCY5, PROK2, SLC13A4, SLC24A3

Column: NIHMS1554664-supplement-Sup_DataSet_4.xlsx-GO_ADHD_FB-Unnamed_382
Genes (5): CA3, CCR1, PRKN, SAA1, SRC

Column: NIHMS1554664-supplement-Sup_DataSet_4.xlsx-GO_ADHD_FB-Unnamed_383
Genes (5): PSAP, RASA3, SLC4A2, SLC9B1, XCR1

Column: NIHMS1554664-supplement-Sup_DataSet_4.xlsx-GO_ADHD_FB-Unnamed_384
Genes (5): CCR9, F2RL2, NTRK1, SLC7A13, TRDN

Column: NIHMS1554664-supplement-Sup_DataSet_4.xlsx-GO_ADHD_FB-Unnamed_385
Genes (5): GRIK2, HAP1, SLC25A32, TPCN1, ZNF568

Column: NIHMS1554664-supplement-Sup_DataSet_4.xlsx-GO_ADHD_FB-Unnamed_386
Genes (5): C1QTNF1, OR13F1, SLC30A8, SYK, ZNF830

Column: NIHMS1554664-supplement-Sup_DataSet_4.xlsx-GO_ADHD_FB-Unnamed_387
Genes (5): ABCA1, BMPR2, CHRNA9, GPER1, MT1X

Column: NIHMS1554664-supplement-Sup_DataSet_4.xlsx-GO_ADHD_FB-Unnamed_388
Genes (5): ATP2A2, LGR4, NPSR1, SLC16A9, SLC4A2

Column: NIHMS1554664-supplement-Sup_DataSet_4.xlsx-GO_ADHD_FB-Unnamed_389
Genes (5): ADGRG1, DDIT3, FOLR2, FPR3, LETM2

Column: NIHMS1554664-supplement-Sup_DataSet_4.xlsx-GO_ADHD_FB-Unnamed_390
Genes (5): ATP13A5, CHRNA7, DNAJC19, FXN, VDAC2

Column: NIHMS1554664-supplement-Sup_DataSet_4.xlsx-GO_ADHD_FB-Unnamed_391
Genes (5): CALCB, SERPINB5, SLC6A5, TMEM203, TRPV6

Column: NIHMS1554664-supplement-Sup_DataSet_4.xlsx-GO_ADHD_FB-Unnamed_392
Genes (5): AVPR1A, BNIP3, FANCG, P2RX2, STOML2

Column: NIHMS1554664-supplement-Sup_DataSet_4.xlsx-GO_ADHD_FB-Unnamed_393
Genes (5): CLN3, GABRB3, MICU2, PRPS1L1, SLC35G1

Column: NIHMS1554664-supplement-Sup_DataSet_4.xlsx-GO_ADHD_FB-Unnamed_394
Genes (5): ATP9B, FZD9, PDZD8, PEG10, TAC4

Column: NIHMS1554664-supplement-Sup_DataSet_4.xlsx-GO_ADHD_FB-Unnamed_395
Genes (5): BOK, CATSPER4, CYB5R2, RAD21L1, SLC39A13

Column: NIHMS1554664-supplement-Sup_DataSet_4.xlsx-GO_ADHD_FB-Unnamed_396
Genes (5): AVPR1A, CEBPA, GRIN1, S100A14, SLC38A8

Column: NIHMS1554664-supplement-Sup_DataSet_4.xlsx-GO_ADHD_FB-Unnamed_397
Genes (5): CD19, CKB, DCANP1, HMGB1, SLC27A4

Column: NIHMS1554664-supplement-Sup_DataSet_4.xlsx-GO_ADHD_FB-Unnamed_398
Genes (5): CA4, GPR4, HOXA10, RIC3, RYR1

Column: NIHMS1554664-supplement-Sup_DataSet_4.xlsx-GO_ADHD_FB-Unnamed_399
Genes (5): ATOX1, ATP2A1, PRKCB, PROCA1, TIFAB

Column: NIHMS1554664-supplement-Sup_DataSet_4.xlsx-GO_ADHD_FB-Unnamed_400
Genes (5): CD55, GALR1, GPR35, KMT2B, TTYH1

Column: NIHMS1554664-supplement-Sup_DataSet_4.xlsx-GO_ADHD_AB-intersection
Genes (187): ABHD5, ABL1, ACP3, ADAM22, AFP, AGK, AKAP8L, ALDH3B1, ALS2, AP2B1, ARHGAP33, ARID1B, ATP2B1, BAD, BRCA1, CAMK1G, CAPN1, CAPN3, CASP10, CASP8, CC2D2A, CDC23, CDKL3, CDON, CELF2, CELSR3, CENPQ, CFLAR, CFTR, CHRNA3, CLK1, COL7A1, CREBBP, CRY1, CTDP1, CUL3, CX3CL1, CYP26B1, DCN, DEPDC1, DLX6, DNAH9, EFTUD2, ENPP4, EPB41L1, FBXL3, FBXO7, FGFR2, FGR, FKBP4, FUCA2, FUS, FUT8, FYN, FZR1, GAB2, GALNT16, GCLC, GHR, GIPR, GNA15, GTF2IRD1, HDAC4, HDAC7, HIPK2, HSPA5, HSPB6, IFT88, IGF1, ITGA2B, ITGA3, ITGAL, ITGB5, KAT6A, KCNAB2, KCNK2, KCNQ1, KDM1A, KMT2E, KRIT1, LASP1, LGMN, LHX5, LHX6, LTF, M6PR, MAD1L1, MAN2B2, MAP2K4, MAP4, MATK, MECOM, MEF2C, MGST2, MMP9, MRE11, MTA3, MUSK, MYH13, MYOC, MYOM2, NCK2, NCKAP1, NDUFAF7, NEDD4L, NFYA, NGFR, NOP58, NR1H3, NRCAM, NRXN3, OSBPL5, P4HA2, PAF1, PAX6, PAX7, PDE4A, PDK4, PIH1D1, PIK3C2A, PKD1, PKM, PLAUR, PLEKHB1, PLEKHO1, PLXND1, PMS1, POLA2, POLDIP2, PPP1R12A, PRKACA, PRKCH, PRKCQ, PRKCZ, PRSS3, PTBP1, PTPN23, PUS7, RAB38, RAD51, RALA, RALBP1, RARB, RASGRF1, RBFOX2, RBL1, RBM5, RC3H2, REV3L, RHOA, RNF4, ROS1, RPS20, RPS6KA5, RRAGD, RSF1, RUNX3, SACK1D, SEMA3F, SLC12A1, SLC24A1, SLC35H1, SLC39A8, SLC7A2, SNAI2, SOX8, SPAST, ST3GAL1, SYPL1, SYT7, TAC1, TCIRG1, TFAP2B, TGFBR3, TIE1, TM9SF4, TNIP3, UPF1, UQCRC1, USH1C, USP10, USP28, VAMP3, VIM, VPS41, WDR37, WNT16

Column: NIHMS1554664-supplement-Sup_DataSet_4.xlsx-GO_ADHD_AB-Unnamed_10
Genes (226): ABCB4, ABCB5, ABCC1, ABCC8, ABL1, ACP3, ACTN2, AGK, ALDH3A1, ALOX5, ALS2, ANK1, AP2B1, ARID4A, AXIN1, B4GALT2, BAD, BAIAP2L1, BAIAP3, BAZ1B, BBC3, BCAR1, BCLAF1, BID, BRCA1, C7, CA2, CACNA1D, CAMK2B, CAPZB, CBLN1, CD38, CD4, CD9, CDC42, CDK6, CELSR3, CFLAR, CHRNA1, CHRNB4, CIAPIN1, CLK1, CLSPN, CNGB1, CPS1, CREBBP, CROCC, CRTC1, CRY1, CUL3, CYBA, CYP26B1, CYP27B1, CYP51A1, DERL2, DLG1, DLL3, DMRT3, DNM2, DRD4, DVL2, ELOA, ELOVL1, EPHA3, FAM13B, FARSB, FAS, FBXW7, FGF10, FGFR2, FKBP1A, FKBP4, FLRT1, FLT4, FUT8, FYN, FZR1, GAB2, GALNT7, GCFC2, GNAI3, GSTZ1, GUCA1A, HDAC4, HDAC7, HERPUD1, HOXA11, HTR1B, ICA1, IFT80, IGF1, IL12RB1, IP6K2, ITGA2B, ITGA3, ITGA8, ITGB5, JAK2, JARID2, KANSL1, KCNAB2, KCNK2, KDM1A, KEAP1, KMT2C, KMT2E, LIG3, LTF, MAD1L1, MAN2B1, MAP2K4, MAP4K5, MARCO, MARK4, MBD3, MCM2, MED25, MEF2C, MFAP2, MLH1, MMP25, MMP9, MRC2, MRE11, MRGBP, MUSK, MYBPC2, MYLK, MYO7A, MYOC, NCKAP1L, NFATC4, NFKB1, NKAIN1, NNAT, NOS1, NOS2, NPR3, NR1H3, NR1H4, NR2E1, NTN1, NUCKS1, OPRD1, OXCT1, P2RX5, PAFAH1B1, PAX6, PAX7, PDE4A, PDE4D, PDE8A, PFKFB4, PGR, PIH1D1, PIK3C3, PIK3CB, PITX3, PKD1, PLAUR, PLCL1, PLOD1, PLXND1, POLA2, POLR2B, POLR2J, POMT2, POU1F1, PPP1R15A, PPP2R3C, PRKACA, PRKAR2A, PRKCQ, PRKCZ, PSMB1, PTPRF, PTPRU, PUS7, RAD51, RANBP9, RARB, RC3H2, RHOA, RNF4, RPL26L1, RRP15, RSF1, SARM1, SART3, SELE, SEMA3A, SH3YL1, SIRT2, SLC25A13, SLC35H1, SLC39A1, SLC8B1, SLC9B1, SNCAIP, STAT1, STAU2, SYT7, TAB2, TACC3, TCIRG1, TEAD2, TFAP2B, TFPI, TRAF4, TRPM2, TXNL4A, U2AF2, UBE2W, UPF1, UQCRC1, VAMP3, VIM, VPS35, VPS41, XRCC1, XRCC5, XRN2, YTHDC2, ZC3H3, ZMYND10, ZRANB1

Column: NIHMS1554664-supplement-Sup_DataSet_4.xlsx-GO_ADHD_AB-Unnamed_11
Genes (255): ABCB4, ABCB5, ABCC8, ABHD17C, ABL1, ACVR1, ADA2, ADAM22, AKAP6, ALDH2, ALDOB, APH1A, ARHGAP31, ARHGAP33, ARSA, ARTN, ASNS, ATE1, ATG5, ATP6V0B, AUTS2, BAIAP3, BAZ1B, BMAL2, BRCA1, BTBD2, CACNA1A, CACNA2D2, CACNG4, CAMK1G, CAMK2B, CAPN3, CASP8, CAV1, CBFB, CD38, CD4, CD9, CDC20, CDC42, CDK13, CDK5, CDK6, CDKN1B, CENPM, CHD8, CHGA, CHRD, CHRM3, CHRNA1, COL4A2, CORO1A, CPOX, CREB1, CREBBP, CTDP1, CTNNA2, CUBN, CYFIP2, CYP26B1, DCN, DDX18, DKK3, DLG1, DMRT3, DNAH9, DNM2, DPEP1, DRD4, DTD2, DVL2, ECT2, EDN1, EHD3, EIF2AK2, EIF3I, EPB41, EPHA3, EPHA8, ERP44, F7, FAM168A, FASLG, FBH1, FBXW7, FCER2, FERMT2, FGFR1, FKBP4, FLT4, FUZ, FYN, FZR1, GABRP, GALNT3, GCFC2, GHR, GIPR, GLI2, GNA15, GNAO1, GPHRA, GSTZ1, HDAC4, HGF, HIPK2, HOMER3, HOOK2, HOXA11, HSP90AB1, HSPB6, HTR2B, IFT25, IGF1, IL4R, ISL1, KAT2B, KAT6A, KCNK2, KEAP1, KMT2E, LAMB2, LCP2, LHX2, LHX5, LSM6, LUC7L, MANBA, MATR3, MAVS, MECOM, MEF2C, MFNG, MKS1, MPL, MSR1, MTA3, MYH13, MYLIP, MYLK, MYOC, MYOM1, NANOG, NBN, NCK2, NCOA7, NECAB2, NEDD4L, NFKB1, NGEF, NOP58, NPRL3, NR1H3, NR1H4, NRP1, NTN1, OPN3, OPRD1, OPRK1, PAX6, PAX7, PDE4C, PDE8A, PDK2, PES1, PEX3, PIK3C3, PKD1, PLA2G10, PLAUR, PLEC, PLOD1, PLOD3, POFUT1, POLA2, POLQ, PRKAA1, PRKACA, PRKAG2, PRKAR2A, PRLR, PTPRF, PYCARD, RAB20, RABGAP1, RAD51, RALA, RANBP3, RAPGEF4, RARB, RASGRF1, RB1CC1, RBM22, RCOR1, REST, RFX3, RGS8, RHEB, RHOA, RNF4, ROGDI, ROPN1, SCMH1, SEC62, SEMA3A, SEZ6, SIX3, SLC11A1, SLC12A1, SLC24A1, SLC35H1, SLC39A1, SLC39A4, SLC4A1, SLC5A1, SLC6A4, SLC9A1, SLC9A2, SLC9B2, SMAP1, SMARCE1, SNAI2, SNAP23, SNW1, SOD1, SOX9, SRF, SS18L2, ST3GAL3, STAP1, STRADB, SUFU, SUPT20H, TBC1D22B, TBXA2R, TCIRG1, TESK2, TFAP2B, TFPI2, TGFB2, TMEM161A, TP53BP1, TP63, TRAF5, TRAPPC6A, TSC2, UBE2D3, UPF1, USH2A, VDR, VPS41, WNT8A, XPO1, XRCC1, XRCC5

Column: NIHMS1554664-supplement-Sup_DataSet_4.xlsx-GO_ADHD_AB-Unnamed_12
Genes (266): ABCC8, ABL1, ACR, ACTB, ACVR1, ADAM10, AK6, AKT2, ALDH1A2, ALX4, ANAPC1, ARHGEF7, ATF2, ATG16L1, ATG5, ATP1B3, ATP2B4, ATP4A, ATP6V0B, ATXN3, AVP, BAIAP3, BBC3, BDNF, BID, BMERB1, BMP7, BRMS1L, CAMK2A, CAMK2B, CAPN3, CASP8, CASQ2, CASR, CAV2, CD44, CD9, CDC20, CDC27, CDC42, CDK11A, CDK5, CDK6, CELF2, CELF4, CENPQ, CENPT, CHD8, CHRNA1, CHRNB3, CHST4, CLDN11, CNGB1, COL7A1, COL9A2, CROT, CRTC2, CRYBB3, CX3CL1, DAB2IP, DAG1, DAGLA, DDX20, DEPDC1B, DGAT2, DKK3, DLG1, DMC1, DNAJA3, DNM1, DPF1, DRD4, EEF1D, EFTUD2, EHD3, ELF3, ELMO2, ELP1, EMILIN1, EML1, EPS15, ESR1, FBXO25, FBXW7, FERRY3, FGF10, FGF21, FGF8, FGFR2, FLT4, FOXP2, FSCN1, FUS, FUT5, GALNT12, GHR, GLI2, GLRA3, GNA11, GNB1, GPR37L1, GRID2, GSK3A, GSK3B, HIPK2, HOXA11, HSP90AA1, HSP90AB1, HTR3B, HYAL1, IFT74, IGF1, IL2, ISL1, ITGA3, ITGA8, JAG1, JAK2, KAT2B, KCNAB2, KDM5B, KEAP1, LATS1, LFNG, LHX5, LHX6, LNPEP, LUC7L, MACROH2A1, MAN1A1, MARK4, MCUB, MDFI, MED24, MEF2C, MKS1, MLH1, MRC2, MSL2, MTHFD1, MTR, MUSK, NAA25, NAMPT, NBN, NCK2, NCKAP1, NCKAP1L, NECAB2, NEO1, NFE2L2, NFKB1, NFKB2, NISCH, NLE1, NPRL2, NR1H2, NRCAM, NSD2, NUCKS1, NUDCD3, NUP160, OBSL1, OGFOD2, OXA1L, P2RX6, PAF1, PARK7, PAX6, PDE10A, PDE4C, PFKM, PHOX2B, PIAS2, PIK3CB, PINK1, PLA2G10, PLAUR, PLOD1, PNKD, POFUT1, POLB, POLR3E, POU1F1, PPARGC1A, PPIH, PRKAA1, PRKACA, PRKAR1A, PRKAR2A, PRKCZ, PROM1, PRSS3, PRTFDC1, PSMC4, PTBP1, PTPN23, PTPRC, RAB10, RAB27B, RAB38, RAB43, RANBP3, RC3H2, RFX3, RHOA, RNF10, RNF216, ROS1, RPA3, RPL6, RPS20, RUNX3, SEMA3A, SESN1, SFRP1, SIRT2, SLC11A1, SLC17A7, SLC24A4, SLC30A2, SLC33A1, SLC35H1, SLC39A4, SLC66A1, SLC8A1, SLC8A3, SLC9C2, SMARCAL1, SNU13, SNX3, SNX5, SOX8, SPAST, SPI1, SPTB, SRF, SSH1, STAU1, STYK1, SUCO, SUMO1, SYF2, SYT13, SYT7, TBX21, TCF12, TFAP4, TMEM161A, TNC, TNFSF13B, TP53BP1, TULP3, UBE2D3, UFL1, USP2, VAC14, VIM, VTA1, WLS, WNT9B, YARS1, YBX2, YJU2, ZC3H8, ZIC2

Column: NIHMS1554664-supplement-Sup_DataSet_4.xlsx-GO_ADHD_AB-Unnamed_13
Genes (274): AANAT, ABCD4, ABL1, ADAMTS6, ADORA2A, AFF4, AKAP6, AKAP8L, ALDH1L2, ALDH3B1, AMBRA1, ANAPC1, AQR, ARAP2, ARHGAP1, ARHGAP44, ARHGEF10L, ARHGEF5, ATP1B3, ATP2B1, ATP2C1, ATP4A, B3GNT4, BECN1, BMPR2, BRCA1, BRD1, CACNA1G, CACNA2D2, CADPS2, CALCA, CAMK2A, CAPZB, CASQ2, CAV2, CBLN1, CCDC124, CCL2, CCM2L, CCNT2, CD207, CD4, CDC26, CDK6, CEACAM7, CEBPA, CECR2, CENPA, CENPQ, CHD8, CHDH, CHRD, CHRNB2, CNTF, COASY, COL23A1, COL2A1, COMT, CRTAC1, CRY1, CRYBB1, CTDP1, CTNNA1, CUL3, DDX20, DDX49, DDX5, DEPDC1B, DERL3, DLX6, DMC1, DMPK, DNAH5, DNAH9, DNM2, DPEP1, DRD4, DUSP6, ECT2, EDN1, EHD3, EIF3B, EIF3L, EIF4B, ELMO2, ELP6, EPHA3, EPN1, ERBB3, ERCC8, ERI1, EXOC1, EYA2, FBXO4, FBXW7, FMNL1, FOXH1, FSTL3, FUT6, FYN, GAA, GALNT8, GATA2, GLI2, GMPR2, GNA13, GNAT1, GRB10, GREM2, GSK3A, GSK3B, GTPBP1, GTPBP4, GUCA1A, HES1, HGF, HMGA2, HRC, HSP90AB1, HSPA5, HTR5A, HYAL1, HYAL2, HYAL3, IDE, IFT27, IFT88, IL23A, IL4R, INHBA, ITGA3, JAK3, JARID2, KAT2B, KAT6A, KCNC2, KCNJ11, KCNK2, KCTD10, KIF26B, KMT5B, LATS1, LFNG, LIMCH1, LTF, MAN2A1, MAP2K7, MAPK1, MARK4, MCOLN3, MCRS1, MCUR1, MECOM, MED1, MEF2C, MEOX1, MESD, MIER2, MIMS2, MLLT10, MMS22L, MUTYH, MYBPH, MYOM2, NAA11, NFE2L2, NFKB1, NFYC, NLRP2, NR0B2, NR1H4, NR2E1, NR4A3, NRCAM, NRP1, NRXN2, NUCKS1, NUP160, P3H1, PAFAH1B1, PAX6, PDE10A, PDE8B, PFKFB4, PHLPP1, PICALM, PICK1, PIK3C2A, PIK3R2, PLEKHO1, PLOD3, POLD3, POPDC1, POU3F2, PPARGC1A, PRKAG1, PRKCZ, PRKD1, PROX2, PRPF31, PTK2B, PTPRC, PUM2, RAB20, RAB38, RAB39A, RALA, RASSF1, RBFOX1, RBFOX2, RC3H2, RDH11, RHOA, RSF1, SEL1L, SFRP4, SIX3, SLC17A7, SLC24A2, SLC24A4, SLC25A20, SLC30A2, SLC35H1, SLC39A10, SLC9B2, SMARCB1, SNAI2, SNRPE, SNX10, SPEN, SPPL2A, SRF, STRAP, STYK1, SUDS3, SUMO1, TAC1, TAOK3, TBX2, TCF7, TCIRG1, TCTA, TFAP4, TGFBR3, TLL2, TMEM70, TNFRSF1B, TNFSF8, TNNI3, TOR1A, TP63, TRAF5, TSPAN32, TSPAN9, TTC21B, TUBE1, TYMP, TYRO3, UBQLN1, UBR5, USH2A, VAMP3, VIM, VRK2, VRK3, WDR24, WNT7A, WNT8A, XRCC1, XRN2, YWHAH, ZDHHC5, ZFYVE26, ZRANB1
